Paper: PMC10098218
Gene lists read by software from the paper's tables and supplementary files (Rummagene). Names were converted to human gene symbols, whatever the organism studied; row order is not kept.

Column: Table_1.DOCX-2-name
Caption: values of >30% OB, and > 0.18 DL, and obtained 250 gene targets accordingly (**Supplementary Table S1**)  Click here for additional data file
Genes (20): ACHE ADRB2 AKT1 AR BAX BCL2 DPP4 GABRA1 JUN MAOB NCOA2 NOS3 PIK3CG PPARG PRSS1 PTGS1 PTGS2 RELA RXRA SCN5A

Column: Table_1.DOCX-3-node1; Table_1.DOCX-3-node2
Caption: values of >30% OB, and > 0.18 DL, and obtained 250 gene targets accordingly (**Supplementary Table S1**)  Click here for additional data file
Genes (20): AKT1 CAT CAV1 CCND1 CXCL8 EGF EGFR ERBB2 HIF1A IL10 IL1B IL6 MYC NOS3 PTEN RB1 SOD1 TNF TP53 VEGFA

Column: Table_1.DOCX-5-Gene_name
Caption: values of >30% OB, and > 0.18 DL, and obtained 250 gene targets accordingly (**Supplementary Table S1**)  Click here for additional data file
Genes (10): AKT1 CASP3 ESR1 GABRA1 KCNH2 KCNMA1 NOS3 PPARG SCN5A SLC6A3
